Paper: PMC10233999
Source: Rummagene, which extracts columns of genes from supplementary tables. Genes are given as human symbols even where the study used another organism, and not in the table's order.

Column: 12974_2023_2816_MOESM1_ESM.docx-6-Genes_in_adherens_junction_pathway_1
Caption: at -20 °C until use. We used miRCURY LNA miRNA PCR Assays (Additional file **1**)  Additional file 1. Table S1. Treatment breakdown regarding disease outcome. Table S2. Quality control criteria for exclusion of miRNA during analysis. Table S3. Kits and primer sources/sequences used to detect specific miRNAs. Table S4. Correlation between cytokines, sNFL, GFAP and chi3l1 and MS-associated miRNA. Table S5. Correlation between cytokines, sNFL, GFAP and chi3l1 and MS-outcome. Table S6. Correlation between BPF and MS-outcome. Table S7. Genes targeted by miR-320b and mIR-25-3p in the adherens junction pathway and hippo signaling pathway
Genes (18): EP300, ACTB, ACTG1, SMAD2, CDH1, FYN, CTNNB1, CREBBP, SSX2IP, SMAD3, PTPRJ, CTNND1, TJP1, RAC1, MAPK1, NLK, TGFBR1, INSR

Column: 12974_2023_2816_MOESM1_ESM.docx-6-Genes_in_hippo_signalling_pathway_1
Genes (27): CSNK1E, MYC, ACTG1, FZD6, NF2, YWHAG, GSK3B, LATS2, ACTB, SMAD3, SMAD2, CCN2, CDH1, CTNNB1, LATS1, WNT2, AXIN2, CCND2, TGFBR1, PPP2CA, SMAD7, PRKCI, WWTR1, GLI2, YWHAH, PPP1CB, CCND1
